Paper: PMC12906090
Source: Rummagene, which extracts columns of genes from supplementary tables. Genes are given as human symbols even where the study used another organism, and not in the table's order.

Column: mmc1.docx-0-Primer
Genes (10): S100A9 DLAT GAPDH S100A8 CCL1 S100A7 IL6 FDX1 LIAS CXCL3
